Paper: PMC9353347
Source: Rummagene, which extracts columns of genes from supplementary tables. Genes are given as human symbols even where the study used another organism, and not in the table's order.

Column: jast-64-4-654.nxml--Factor_receptor
Caption: and Leydig cells, involved in the regulation and manipulation of spermatogenesis are illustrated in **Table 1**  Factors/receptors produced or present in testes regulate steroidogenesis and spermatogenesis in stallionsIGF-1InhibinActivinINSL3ARGSTA3DHCR24SQLEOxytocinAromatase P450LH receptorsESR-αESR- βKITBMP4VEGFLIFGDNFGFRA1TransferrinFSHR
Genes (12): GSTA3 INSL3 DHCR24 SQLE LIF AR VEGFA KIT GFRA1 BMP4 GDNF FSHR
